Paper: PMC4278881
Gene lists read by software from the paper's tables and supplementary files (Rummagene). Names were converted to human gene symbols, whatever the organism studied; row order is not kept.

Column: pone.0116117.s006.xlsx-Sheet1-Unnamed_1
Caption: differentially expressed probe sets (976 up- and 567 downregulated) representing 1288 annotated genes ( **S2 Table**)  miRNAs differentially expressed in active UC as compared with normal controls. A list of the 51 significantly differentially expressed miRNAs in active UC vs. controls with their corresponding fold change (FC) values. A significant miRNA has a false discovery rate (FDR)<5% and FC>2. miRNAs that were also significantly differentially expressed in active UC vs. inactive UC are indicated in bold.(XLSX)  Click here for additional data file
Genes (1162): A1CF, ABCA12, ABCA5, ABCB1, ABCB11, ABCC1, ABCC9, ABCD2, ABCD3, ABCG2, ABI3BP, ACADM, ACADS, ACAT1, ACOX1, ACP3, ACSF2, ACSL4, ACSS2, ACVR1C, ADA2, ADAM19, ADAMTS1, ADAMTS4, ADAMTS9, ADAMTSL1, ADGRA3, ADGRE2, ADGRE3, ADGRF1, ADGRF5, ADGRG6, ADGRL2, ADGRL4, ADH1A, ADH1C, ADH6, ADHFE1, ADM, AGPAT4, AGT, AHCYL2, AICDA, AIFM3, AIM2, AKAP19, AKR1B10, AKR1C3, AKR7L, AKT3, ALDH1A2, ALDH1L2, ALDOB, ALPL, AMACR, ANGPT2, ANGPTL2, ANGPTL4, ANKRD22, ANKRD40CL, ANKRD44, ANO5, ANO6, ANO9, ANPEP, ANXA1, ANXA5, ANXA6, APBB1IP, APCDD1, APLNR, APOBEC3B, APOBEC3G, APOL1, APOL3, APPL2, AQP11, AQP3, AQP7, AQP8, AQP9, AREG, ARFGAP3, ARHGAP15, ARHGAP25, ARHGAP29, ARHGAP42, ARHGAP44, ARHGDIB, ARHGEF3, ARHGEF6, ARID5A, ART3, ASAP1, ASPHD2, ASRGL1, ASS1, AVIL, AZGP1, B4GALNT2, BACE2, BACH2, BANK1, BASP1, BATF2, BCAT1, BCL2A1, BCL6, BCLAF3, BDH1, BDH2, BEST2, BEST4, BGN, BHLHE40, BICC1, BIRC3, BMAL2, BMP3, BNIP3, BRINP3, BST2, BTBD3, BTG2, BTK, BTLA, BTNL8, C1R, C1S, C2, C3, C4BPA, C4BPB, C5AR1, C5orf63, C6orf136, CA1, CA12, CA2, CA7, CADM1, CALCRL, CALHM5, CALU, CAPN13, CAPN6, CARD11, CARD6, CASP1, CASP4, CASP5, CATSPERB, CAV1, CAVIN1, CCDC112, CCDC14, CCDC146, CCDC3, CCDC69, CCL11, CCL18, CCL19, CCL2, CCL20, CCL21, CCL22, CCL24, CCN1, CCN2, CCN4, CCNJL, CCR1, CCR4, CCR6, CCR7, CD177, CD180, CD19, CD2, CD22, CD27, CD274, CD28, CD34, CD37, CD38, CD3D, CD3E, CD3G, CD4, CD44, CD48, CD5, CD52, CD53, CD55, CD69, CD72, CD74, CD79A, CD79B, CD80, CD81, CD82, CD83, CD84, CD86, CD93, CDC14A, CDC42BPA, CDH11, CDH3, CDH5, CDHR1, CDK14, CDKN2B, CEBPB, CEMIP, CEP170, CES3, CFB, CFH, CFI, CGAS, CGN, CH25H, CHAC1, CHAD, CHI3L1, CHI3L2, CHN1, CHN2, CHP2, CHRDL2, CHST11, CHST15, CIPC, CKB, CLCA1, CLCA4, CLCN2, CLCN4, CLDN1, CLDN2, CLDN8, CLEC4A, CLEC6A, CLMP, CLU, CLYBL, CMBL, CNGA1, CNKSR3, CNN2, CNNM2, CNTFR, CNTN3, CNTN4, COL12A1, COL14A1, COL15A1, COL1A1, COL1A2, COL4A1, COL4A2, COL6A3, CORO1A, COX7B, CPA3, CPA6, CPB1, CPT1A, CR1, CR1L, CR2, CREB3L2, CREB3L3, CRISPLD2, CROT, CRYL1, CSF2RB, CSF3R, CST7, CTLA4, CTSE, CTSH, CTSK, CWH43, CXCL1, CXCL10, CXCL11, CXCL13, CXCL16, CXCL2, CXCL3, CXCL8, CXCL9, CXCR1, CXCR2, CXCR4, CXCR5, CYBB, CYP2B6, CYP2C19, CYP3A4, CYP4F12, CYP4X1, CYP7B1, CYRIA, CYSLTR1, CYTH4, CYTIP, CYYR1, DAPP1, DCN, DDAH2, DDC, DDR2, DENND5A, DERL3, DHRS11, DIPK2B, DKK1, DMBT1, DNAI4, DNAJB9, DOCK11, DOCK2, DOCK8, DPP10, DPYSL3, DQX1, DRAM1, DSE, DSG3, DUOX2, DUOXA2, DUSP10, DUSP4, DYSF, EAF2, EBF1, EDN3, EDNRA, EFEMP1, EFNA1, EGR1, EGR3, EHD3, EHHADH, EIF5A2, ELAPOR2, ELK3, ELL2, ELMO1, ELOVL5, EMB, EMP1, EMP3, ENG, ENGASE, ENKUR, ENPP1, ENPP2, ENTPD1, ENTPD5, EPHA10, EPHA2, EPHX2, ERG, ERO1A, ERRFI1, ETFDH, ETNK1, ETS1, EVI2A, EVI2B, EXPH5, F2R, F2RL2, FABP1, FABP2, FADS1, FADS2, FAHD1, FAIM2, FAM162A, FAM171B, FAM20A, FAP, FASTKD1, FBN1, FBXO16, FCER2, FCGR2A, FCGR2B, FCGR3A, FCMR, FCN3, FCRL3, FCRL5, FCRLA, FDCSP, FERMT2, FEZ1, FFAR2, FGF2, FGFR2, FGFR3, FIBIN, FKBP10, FKBP11, FLI1, FLNA, FLT1, FMNL1, FMNL3, FMO4, FMO5, FN1, FOS, FOSB, FPR1, FPR2, FRMD1, FSCN1, FSIP2, FSTL1, FUT8, FXYD5, FYB1, FYN, G0S2, GABRP, GALNT12, GAPT, GBA3, GBP1, GBP4, GBP5, GCNT2, GCSAM, GDF15, GDPD2, GEM, GFPT2, GHR, GIMAP4, GIPC2, GJA1, GJA5, GLCCI1, GLIPR1, GLRA2, GLT8D2, GMFG, GMPR, GNA15, GNG11, GP1BA, GPD1L, GPR132, GPR160, GPR174, GPR183, GPR65, GPRC5B, GPX7, GPX8, GRAMD1C, GRAMD2B, GRAP, GREM1, GRK3, GSTA1, GUCA2A, GUCA2B, GUCY1A1, GUCY1B1, GULP1, GXYLT2, GYPC, GZMK, H3C6, HAPLN3, HAVCR1, HBEGF, HCAR2, HCAR3, HCLS1, HDHD3, HEG1, HEPACAM2, HGF, HIBCH, HIF1A, HLA-DMA, HLA-DMB, HLA-DOA, HLA-DOB, HLA-DPA1, HLA-DPB1, HLA-DQA1, HLA-DQB1, HLA-DRA, HMGCS2, HNF4G, HOOK1, HOXA2, HOXA3, HOXA5, HOXA6, HOXA7, HOXB5, HPGD, HSD17B11, HSD17B2, HSD3B2, HSPA13, HSPB8, HTR1D, HVCN1, HYCC1, ICAM1, ICAM2, ICOS, IDO1, IER3, IFI16, IFI30, IFI44, IFI44L, IFI6, IFITM1, IFITM2, IFITM3, IFNAR2, IGFBP5, IGFBP7, IGSF9, IKBIP, IKZF1, IKZF3, IL10RA, IL13RA2, IL1A, IL1B, IL1R1, IL1R2, IL1RN, IL21R, IL2RA, IL2RB, IL33, IL3RA, IL6, IL7R, INHBA, INPP5D, INPP5J, INSL5, IQGAP2, IRAK3, IRF4, IRS1, ISLR, ISX, ITGA2, ITGA4, ITGA5, ITGAL, ITGAX, ITGB2, ITGB3, ITK, ITPKA, ITPR1, JAK3, JUNB, KCNA3, KCND3, KCNJ15, KCNK5, KCNN3, KDELR3, KDR, KIAA0040, KIRREL1, KIT, KLF7, KLHL5, KLHL6, KLK1, KLK10, KMO, KRT12, KYNU, LAMC1, LAMC2, LAMP3, LANCL3, LAPTM5, LAX1, LBH, LCN2, LCP1, LCP2, LDHD, LEAP2, LEF1, LGI2, LHFPL6, LILRA1, LILRA3, LILRA5, LILRB1, LILRB2, LILRB4, LIPG, LOX, LOXL2, LPCAT1, LRP8, LRRC19, LRRC31, LRRC66, LRRK2, LRRN2, LSAMP, LTBP2, LTF, LUM, LY6E, LY86, LY96, LYN, MACIR, MAOA, MAP4K1, MAPRE3, MAST2, MCAM, MCOLN2, MCTP1, MCUB, ME1, ME3, MEDAG, MEF2C, MEP1A, MEP1B, MFAP4, MFAP5, MFGE8, MGP, MIER3, MME, MMP1, MMP10, MMP12, MMP14, MMP2, MMP3, MMP7, MMP9, MMRN1, MNDA, MOGAT2, MOGAT3, MOXD1, MPP7, MR1, MS4A1, MS4A12, MS4A8, MSC, MSN, MT1A, MT1E, MT1F, MT1G, MT1H, MT1M, MT1X, MTHFD2, MTMR11, MTNR1A, MUC1, MUC5B, MX2, MXRA5, MYBL2, MYEOV, MYO15B, MYO1A, MYO1D, MZB1, NAAA, NAALADL1, NAPEPLD, NAT2, NBEAL1, NCF2, NCKAP1L, NCOA7, NCS1, NEK3, NFE2L3, NFKB2, NFKBIZ, NHERF4, NID1, NID2, NIPAL1, NNMT, NOS2, NPY1R, NR1H4, NR1I2, NR4A1, NR4A2, NR4A3, NRG4, NRN1, NRXN3, NT5DC2, NUDT12, NUP210, NXPE1, NXPE2, NXPE3, NXPE4, OAS2, OLFM4, OLFML2B, ORAI2, OSMR, OTC, OTOP2, OTUB2, P2RY1, P2RY10, P2RY13, P2RY8, PACS1, PADI2, PALMD, PAQR5, PARP8, PARP9, PAX5, PBLD, PCDH17, PCK1, PCOLCE, PCSK1, PCSK5, PDCD1LG2, PDCD4, PDE4B, PDE6A, PDE8A, PDGFRB, PDK2, PDK4, PDP1, PDPN, PDZK1IP1, PEA15, PECAM1, PEX26, PFKFB2, PFKFB3, PHGDH, PHLDA1, PHLPP2, PHYH, PI3, PIGZ, PIK3AP1, PIK3R3, PIM2, PITPNC1, PKDCC, PKIB, PLA1A, PLA2G12B, PLA2G2A, PLA2G2D, PLA2G7, PLA2R1, PLAU, PLAUR, PLCD1, PLCD3, PLCE1, PLCG2, PLEK, PLEKHA2, PLEKHG6, PLEKHS1, PLS3, PLVAP, PLXNA2, PLXNC1, PLXND1, PMAIP1, PMEPA1, PMP22, PODXL, POU2AF1, PPARG, PPARGC1A, PPP1R16B, PPP1R18, PPP2R3A, PRAF2, PRAP1, PRDM1, PRDX6, PREX1, PRKCB, PRKCH, PRKG2, PRLR, PROK2, PRPS1, PRR15, PRR5L, PRRX1, PRXL2A, PSAT1, PSD3, PSMB9, PTAFR, PTGDR, PTGS2, PTP4A3, PTPN13, PTPRC, PTPRCAP, PTPRR, PXDN, PXMP2, QKI, QPCT, RAB31, RAB8B, RAC2, RAPGEFL1, RASGRP1, RASGRP3, RASSF2, RASSF5, RAVER2, RBMS1, RBPMS, REG1A, REG1B, REG3A, REG4, REP15, RETNLB, RETSAT, RFTN1, RGCC, RGS1, RGS2, RGS5, RHOH, RHOJ, RHOQ, RHOU, RILPL2, RIPK2, RIPOR2, RMDN2, RND1, RNF122, RNF152, ROBO1, RPS6KA2, RPS6KA6, RSRP1, RUNDC3B, S100A11, S100A12, S100A8, S100A9, S100P, S1PR1, SAA1, SAA2, SACS, SAMD13, SAMD9L, SAMSN1, SATB2, SCARA3, SCD, SCIMP, SCIN, SCML1, SCN9A, SCUBE2, SDR16C5, SEC14L1, SEC22C, SEC24D, SELE, SELENBP1, SELL, SELP, SELPLG, SEMA4A, SEMA4D, SEMA5A, SEMA6A, SEMA7A, SEPTIN6, SERPINA3, SERPINB3, SERPINB4, SERPINB5, SERPINB7, SERPINB9, SERPINE1, SERPINE2, SERPING1, SETD9, SFRP2, SGK2, SGMS1, SH2D1A, SH3PXD2B, SHCBP1, SHH, SIGLEC14, SIK1, SIRPG, SLA, SLAIN1, SLAMF1, SLAMF6, SLAMF7, SLAMF8, SLC10A2, SLC10A5, SLC15A3, SLC16A1, SLC16A14, SLC16A4, SLC16A9, SLC17A4, SLC19A3, SLC1A1, SLC20A1, SLC20A2, SLC22A4, SLC22A5, SLC23A1, SLC23A3, SLC25A20, SLC25A34, SLC26A2, SLC26A3, SLC26A4, SLC28A3, SLC2A3, SLC30A10, SLC35G1, SLC36A1, SLC38A4, SLC38A5, SLC39A5, SLC3A1, SLC41A1, SLC43A3, SLC4A10, SLC4A4, SLC51A, SLC51B, SLC5A1, SLC6A14, SLC6A19, SLC6A20, SLC6A6, SLC7A1, SLC7A11, SLC7A5, SLC7A7, SLC9A2, SLC9A7, SLCO1B3, SLCO4A1, SLFN11, SLFN5, SLPI, SMAP2, SMPDL3A, SNX10, SNX30, SOCS1, SOCS3, SORD, SP110, SP140, SPARC, SPARCL1, SPINK4, SPMIP4, SPNS2, SPOCK2, SPP1, SRD5A3, SRGN, SRPX2, ST3GAL1, ST3GAL2, ST3GAL5, ST8SIA4, STAP1, STAP2, STAT1, STBD1, STC1, STEAP4, STING1, STOM, STRIP2, STS, STX11, STXBP1, SUGCT, SULF1, SULT1A2, SYT11, SYTL2, TAGAP, TAP1, TAP2, TASL, TAT, TBXAS1, TCF4, TCIM, TCL1A, TCN1, TDO2, TDP2, TEK, TENT5C, TESC, TFF1, TFPI, TFPI2, TGFB1, TGFB2, TGFBI, TGM2, THBS2, THEMIS2, THRB, THY1, TIFA, TIGIT, TIMP1, TIMP3, TINAG, TLR1, TLR10, TLR6, TLR8, TM4SF1, TM4SF18, TM6SF2, TMEM106A, TMEM131L, TMEM154, TMEM156, TMEM171, TMEM220, TMEM236, TMEM37, TMEM45A, TMEM63C, TMEM71, TMEM72, TMEM92, TMIGD1, TMT1A, TMT1B, TMTC1, TNC, TNFAIP6, TNFAIP8, TNFRSF11B, TNFRSF17, TNFRSF9, TNFSF13B, TNFSF8, TNIP3, TPK1, TRAT1, TREM1, TRHDE, TRIB2, TRIM22, TRIM29, TRIM36, TRIM40, TRPM6, TRPS1, TSHZ2, TSPAN11, TSPAN7, TTPA, TTYH3, TUBAL3, TWSG1, UBD, UBE2L6, UCP2, UGDH, UGP2, UGT2A3, UGT2B10, UIMC1, UNC13D, USP2, VCAM1, VCAN, VIL1, VIPR1, VLDLR, VNN1, VNN2, VPS13A, VSIG1, VSIG10, VSNL1, VWF, WARS1, WDFY4, WIPF1, WNT5A, WSCD1, XBP1, XDH, XPNPEP2, ZBP1, ZC3H12A, ZDHHC23, ZFP3, ZFPM2, ZG16, ZG16B, ZHX2, ZNF429, ZNF814, ZNF91, ZRANB2

Column: pone.0116117.s008.xlsx-UC_susceptibility_genes-Unnamed_1
Caption: [2], cell-adhesion molecules [3] and genes related to the intestinal epithelial barrier function ( **S4 Table**)  Selected inversely correlated significantly differentially expressed miRNAs and their predicted target mRNAs. miRNAs belonging to the same family are grouped together.(XLSX)  Click here for additional data file
Genes (1016): AAMP, ABCG5, ACAP3, ACHE, ACSL6, ACTL6B, ACTN1, ACTR2, ACYP1, ADA, ADAD1, ADAT2, ADCY3, ADK, ADO, AGAP5, AGPAT2, AGPAT3, AGRN, AGXT, AHRR, AIG1, AIRE, AK3, AMIGO3, AMT, AMZ1, ANKMY1, ANKRD13C, ANKRD16, ANKRD33B, ANXA6, AP1M2, AP3M1, APEH, APOBEC3C, APOBEC3D, APOBEC3F, APOBEC3G, APOBEC3H, APOLD1, AQP12A, AQP12B, ARFRP1, ARHGAP30, ARHGEF2, ARIH2, ARPC1A, ARPC1B, ARPC2, ASCC2, ASH1L, ASXL1, ASZ1, ATAD3A, ATAD3B, ATAD3C, ATF4, ATG4D, ATG5, ATP2A1, ATP5F1E, ATP6V0A1, ATP6V1F, ATP6V1G1, ATRIP, ATXN2L, AUH, AURKAIP1, B3GALT6, B4GALT7, BABAM2, BACH2, BAD, BANF1, BCAP29, BCL9L, BEST1, BLM, BLTP1, BOLL, BORCS5, BRWD1, BSN, BTNL2, C11orf68, C11orf71, C1QTNF12, C1orf141, C1orf159, C1orf53, C20orf203, C2CD4D, C3orf62, C5orf24, CABP7, CACNA1I, CACNA1S, CALM3, CALU, CAMK2G, CAMKV, CAMP, CAMSAP2, CAMTA1, CAPN10, CARD11, CARD9, CAST, CATIP, CATSPER1, CATSPER3, CAVIN1, CBLL1, CBX7, CCDC116, CCDC136, CCDC51, CCDC71, CCDC8, CCDC82, CCDC85B, CCDC86, CCDC88B, CCL1, CCL11, CCL13, CCL2, CCL7, CCL8, CCM2L, CCNL2, CCNY, CCR6, CD226, CD244, CD2BP2, CD40, CD48, CD5, CD6, CDC25A, CDC37, CDC42SE2, CDH1, CDH22, CDH3, CDHR4, CDKAL1, CDKN1B, CDKN2D, CEBPA, CEBPB, CEBPG, CELSR3, CENATAC, CENPO, CEP192, CEP250, CEP43, CEP72, CEP76, CFAP126, CFAP410, CFL1, CFTR, CHCHD1, CHP2, CISD1, CLEC16A, CLK2, CLMB, CLN3, CLTC, CNNM1, CNTF, COASY, COG5, COL2A1, COL7A1, COMMD7, COQ10B, COX15, COX4I1, CPTP, CRB1, CREBL2, CREM, CRTC3, CSF2, CST6, CTDSP1, CTH, CTSA, CTSD, CTSW, CTSZ, CUL2, CUTC, CXCL1, CXCL2, CXCL3, CXCL5, CXCL6, CXCL8, CXCR5, CYRIB, DACT3, DAG1, DAGLA, DALRD3, DAP, DAP3, DBN1, DCTN4, DCTN5, DDC, DDX41, DDX59, DDX6, DEDD, DELE1, DEMA1, DENND1B, DIPK1B, DLD, DNAJC4, DNAJC5, DNLZ, DNMT1, DNMT3B, DNMT3L, DOCK9, DOK3, DOK6, DPAGT1, DPP4, DRAP1, DUS4L, DUSP12, DUSP16, DUSP28, DVL1, DYDC1, DYDC2, DYM, DYNC2LI1, DYRK3, E2F3, EDEM2, EDN3, EEF1A2, EFEMP2, EFR3B, EGFL7, EGR2, EIF1AD, EIF2B2, EIF3C, EIF3CL, EIF3G, EIF5AL1, EIF6, EMC8, EMSY, ENTPD7, ENTR1, EPHA8, EPHB4, EPO, EPS8L1, ERAP1, ERAP2, ERBB2, ERN2, ERRFI1, ESRRA, EVX1, EXOC3, EXOC6, F11R, F12, FADS1, FADS2, FADS3, FAP, FBH1, FBRS, FBXO24, FBXW12, FCAMR, FCAR, FCGR2A, FCGR2B, FCGR2C, FCGR3A, FCGR3B, FCMR, FCRLA, FCRLB, FDPS, FDX2, FEN1, FERMT3, FIBP, FIGNL1, FKBP2, FKRP, FLNC, FLRT1, FNDC11, FNIP1, FOS, FOSL1, FOSL2, FOXO1, FOXR1, FTH1, FUCA2, FURIN, FYN, GAL3ST3, GALC, GARIN1A, GARIN1B, GATD3, GCA, GCG, GDAP1L1, GDF5, GDI2, GHDC, GIGYF1, GLS, GLYAT, GMEB2, GMPPB, GNA12, GNB2, GNG8, GNPDA1, GON4L, GOT1, GP6, GPATCH1, GPBAR1, GPC1, GPR12, GPR137, GPR18, GPR19, GPR25, GPR31, GPR35, GPR65, GPSM1, GPX1, GPX3, GRB7, GRK6, GSDMA, H2AX, HCK, HCN3, HCRT, HDAC7, HEATR6, HELZ2, HES5, HHEX, HIC2, HINT1, HLA-DOB, HLA-DQA1, HLA-DQA2, HLA-DQB1, HLA-DQB2, HLA-DRA, HLA-DRB1, HLA-DRB5, HMBS, HNF4A, HORMAD2, HOXA1, HOXA10, HOXA11, HOXA13, HOXA2, HOXA3, HOXA4, HOXA5, HOXA6, HOXA7, HOXA9, HSD17B1, HSPA6, HSPD1, HSPE1, HTR6, HYOU1, ICAM1, ICAM3, ICAM4, ICAM5, ICOSLG, IDE, IFIH1, IFNG, IHO1, IKZF1, IKZF3, IL10, IL12B, IL12RB2, IL13, IL15RA, IL18R1, IL18RAP, IL19, IL1R1, IL1R2, IL2, IL20, IL21, IL22, IL23R, IL24, IL26, IL27, IL2RA, IL3, IL33R, IL36R, IL4, IL5, IMPDH2, INAVA, INPP5E, INSL6, INTS11, IPMK, IQCE, IQCH, IQGAP1, IRF1, IRF5, IRF8, IRGM, ITGAL, ITIH1, ITIH3, ITIH4, ITLN1, ITLN2, ITPKA, JAK2, JPH2, JRKL, KCNH4, KCNH7, KCNK10, KCNK4, KCNQ2, KCP, KEAP1, KHDC4, KIF11, KIF1A, KIF21B, KIF3B, KIR2DL1, KIR2DL3, KIR2DL4, KIR2DS4, KIR3DL1, KIR3DL2, KIR3DL3, KLHDC8B, KLHDC9, KPNA7, KRI1, KRTAP5-3, KRTAP5-4, KRTAP5-5, KRTAP5-6, LAMB1, LAMB2, LAMB4, LCN10, LCN6, LFNG, LHX3, LIF, LILRB1, LILRB4, LIME1, LINGO4, LITAF, LIX1, LMAN2, LMNA, LNPEP, LPXN, LRCH4, LRP3, LRP6, LRRC32, LRRK2, LSP1, LTK, LY9, LYRM7, LYZL2, MAB21L4, MACROD1, MACROH2A1, MAML2, MANBA, MANSC1, MAP3K8, MAP4, MAP4K4, MAPK1, MAPKAPK2, MAPRE1, MARS2, MAT1A, MEX3A, MGAT3, MIEF1, MIER1, MLH3, MLX, MMEL1, MMP24, MMP9, MORN1, MOSPD3, MPZ, MRPL20, MRPL23, MRPL4, MRPL9, MS4A10, MS4A15, MST1, MST1R, MSTO1, MTHFD2L, MTMR3, MUC19, MUS81, MUSTN1, MXD3, MXRA8, MYH7B, MYL11, MYO1B, MYOZ3, MYRF, NAGLU, NBL1, NCKIPSD, NCOA1, NCOA5, NCR1, NDFIP1, NDST2, NDUFAF1, NECTIN4, NEK4, NEK9, NELFCD, NEURL2, NEUROD2, NFIL3, NFKB1, NICN1, NIT1, NKX2-3, NLRP2, NLRP7, NME6, NNMT, NOL4L, NOTCH1, NR5A2, NRXN2, NSD1, NSMCE2, NUDT22, NUPR1, NUSAP1, OAZ3, OIP5, OLIG3, OPN1SW, OR5B12, OR5B17, OR5B2, OR5B21, OR5B3, ORMDL3, OSER1, OSM, OTUD3, OVOL1, P2RY11, P4HA2, PACS1, PALB2, PANK4, PAPOLG, PARD3, PARK7, PCBD2, PCDH12, PCNX3, PCOLCE, PCP4L1, PDAP1, PDE4A, PDGFB, PDLIM4, PDLIM7, PDRG1, PEDS1, PEDS1-UBE2V1, PEPD, PER3, PEX10, PEX13, PEX3, PF4, PF4V1, PFDN2, PFKFB3, PFKFB4, PFKL, PFN3, PGA3, PGA4, PGA5, PHACTR2, PHLDB1, PIGR, PITX1, PKIG, PKLR, PLA2G2A, PLA2G2E, PLA2G5, PLAGL2, PLAU, PLB1, PLCB3, PLCH2, PLCL1, PLEKHH2, PLK1, PLTP, PLXNB1, PMPCA, PNKD, PNMA8A, PNMA8B, PNMT, POFUT1, POFUT4, POP7, POU5F1B, PPAN, PPAN-P2RY11, PPBP, PPIF, PPIL2, PPP1R12C, PPP1R14B, PPP1R1B, PPP5C, PRDM1, PRDX5, PRELID1, PRELID3B, PRKAR2A, PRKCD, PRKD2, PRM1, PRM2, PRM3, PRMT7, PROCR, PRPF19, PRR14, PRR7, PRXL2A, PSMB8, PSMB9, PSMC3IP, PSMD3, PSMG1, PSMG2, PTGER4, PTGIR, PTK6, PTPN1, PTPN2, PTRH2, PTRHD1, PUS10, PUSL1, PWP2, QRICH1, QSOX2, R3HDML, RAB24, RAB25, RAB3IL1, RAB5C, RABEP2, RAD50, RAPGEF3, RAPGEF6, RASSF5, RAVER1, RBM17, RBM22, RBM7, RCL1, RDH13, REL, RELA, RER1, RETREG3, REV3L, REXO2, RFT1, RFTN2, RGS14, RHOA, RHPN2, RIIAD1, RIMBP3B, RIMBP3C, RIT1, RNASEH2C, RNASET2, RNF123, RNF14, RNF145, RNF186, RNFT1, RNPEPL1, ROPN1L, RORC, RPAP1, RPAP3, RPL3, RPS19BP1, RPS25, RPS6KA2, RPS6KA4, RPS6KB1, RSL1D1, RTEL1, RTF1, RTTN, RUFY4, RUSC1, RXFP4, S100A10, S100A11, SACK1C, SANBR, SAP25, SART1, SAXO6, SBK1, SCAMP3, SCNN1D, SDF2L1, SDF4, SDHC, SEC16A, SEC24C, SEH1L, SEMA4A, SENP1, SEPHS2, SEPTIN1, SERBP1, SERINC3, SF3A1, SF3B1, SF3B2, SFMBT1, SGF29, SH2B1, SH2D4B, SIPA1, SLAMF1, SLAMF7, SLC11A1, SLC12A5, SLC12A9, SLC15A3, SLC1A5, SLC22A11, SLC22A12, SLC22A4, SLC22A5, SLC25A20, SLC25A28, SLC26A3, SLC26A4, SLC26A6, SLC2A4RG, SLC34A1, SLC35D1, SLC35H1, SLC37A4, SLC39A11, SLC39A8, SLC44A2, SLC60A2, SLC7A10, SLC7A6, SLC7A6OS, SLC9A2, SLC9A3, SLC9A4, SMAD3, SMAD7, SMPD3, SMURF1, SNAPC4, SNN, SNX27, SNX32, SOCS1, SPINK8, SPIRE1, SPMIP7, SPRED2, SPRY4, SRCAP, SRMS, SSR2, SSU72, ST7, STARD3, STAT1, STAT3, STAT4, STAT5A, STAT5B, STIMATE, STIP1, STMN3, STRN4, SULT1A1, SULT1A2, SYNGR1, SYNPO, SYT11, SYT7, SYT8, TAP1, TAP2, TAS1R3, TBC1D10A, TBC1D10B, TCAP, TCTA, TDRKH, TFAM, TFR2, THADA, THAP12, THEM4, THEM5, TKT, TM9SF2, TM9SF4, TMBIM1, TMCO4, TMED10, TMED9, TMEM106C, TMEM109, TMEM132A, TMEM135, TMEM240, TMEM250, TMEM258, TMEM268, TMEM278, TMEM89, TMEM9, TNC, TNFAIP3, TNFRSF14, TNFRSF18, TNFRSF4, TNFRSF6B, TNFRSF9, TNFSF15, TNFSF8, TNIP1, TNNI2, TNNT3, TNP2, TNPO3, TPD52L2, TPPP, TRAF3IP2, TRAIP, TRAPPC4, TREH, TREX1, TRIB1, TRIP6, TRPC4AP, TRPM2, TRPT1, TRRAP, TSBP1, TSC22D4, TSGA10IP, TSKU, TSPAN14, TSPAN33, TSTD1, TTC33, TTLL10, TTLL9, TTYH3, TUBB1, TUBD1, TUBG1, TUFM, TUFT1, TXNDC11, TXNDC15, TYK2, UBA7, UBAC2, UBE2D1, UBE2D3, UBE2J2, UBE2L3, UBE2V1, UBLCP1, UBQLN4, UCKL1, UCN2, UFSP1, UPK2, UQCC1, UQCRC1, USF1, USP12, USP19, USP34, USP37, USP4, UTS2, VAMP3, VCL, VDR, VEGFB, VIL1, VPS11, VPS37C, VWA1, VWC2, WDR6, WDR88, WNT2, WNT4, XKR7, YDJC, YPEL1, YY1AP1, ZAN, ZBTB40, ZBTB46, ZC3H7A, ZDHHC11, ZFP36L1, ZFP90, ZFP91, ZGLP1, ZGPAT, ZMAT5, ZMIZ1, ZNF300, ZNF335, ZNF365, ZNF48, ZNF512B, ZNF589, ZNF688, ZNF689, ZNF747, ZNF764, ZNF768, ZNF771, ZNF785, ZNF831, ZP1, ZPBP, ZPBP2, ZSWIM1, ZSWIM3, ZSWIM8

Column: pone.0116117.s008.xlsx-Anti-microbial_peptides-Unnamed_1
Genes (75): ADM, ANG, APOA2, AZU1, BPI, C1QA, C1R, C5, CAMP, CHGA, CHGB, CHIT1, CMA1, CST3, CSTA, CTSG, DBI, DCD, DEFA4, DEFA5, DEFA6, DEFB1, DEFB118, DEFB123, FGA, FGB, GNLY, GRN, H2AC4, H2AC6, H2AC8, HAMP, HBB, HMGB1, HTN1, HTN3, KNG1, LCN2, LEAP2, LTF, LYZ, MPO, NPY, NTS, PENK, PF4, PI3, PLA2G2A, POMC, PPBP, PRF1, PYY, REG3A, REG3G, RNASE2, RNASE3, RNASE7, RPL19, RPL30, RPL39, RPS19, RPS27A, S100A12, S100A7, S100A8, S100A9, SLPI, TAC1, TMSB4X, TMSB4Y, UBA52, UBB, UBC, VIP, ZC3HAV1

Column: pone.0116117.s008.xlsx-Barrier_genes-Unnamed_1
Genes (210): ABCB1, ACTA1, ACTA2, ACTB, ACTC1, ACTG1, ACTG2, ACTN1, ACTN2, ACTN3, ACTN4, ADCYAP1R1, AMOT, AMOTL1, AMOTL2, APC, ARHGAP17, ARHGEF2, ASH1L, ATG16L1, B4GALT1, CAMSAP3, CARD9, CCDC85C, CDH1, CDH10, CDH11, CDH12, CDH13, CDH15, CDH16, CDH17, CDH18, CDH19, CDH2, CDH20, CDH22, CDH23, CDH24, CDH26, CDH3, CDH4, CDH5, CDH6, CDH7, CDH8, CDH9, CDHR1, CDHR2, CDHR5, CDSN, CFTR, CGN, CGNL1, CLDN1, CLDN10, CLDN11, CLDN12, CLDN14, CLDN15, CLDN16, CLDN17, CLDN18, CLDN19, CLDN2, CLDN20, CLDN22, CLDN23, CLDN24, CLDN3, CLDN4, CLDN5, CLDN6, CLDN7, CLDN8, CLDN9, CRB3, CTNNA1, CTNNA2, CTNNA3, CTNNB1, CTNND1, CTNND2, CXADR, DLG1, DLG5, DSC1, DSC2, DSC3, DSG1, DSG2, DSG3, DSG4, ECT2, EPCAM, ESAM, EVPL, F11R, FBF1, FRMPD2, GNA12, HNF4A, HP, IGSF5, JAM2, JAM3, JAML, JUP, KAZN, KIFC3, LAMB1, LIN7A, LIN7B, LIN7C, MAGI1, MAGI2, MAGI3, MARVELD2, MARVELD3, MICALL2, MPDZ, MPP7, MTDH, MUC1, MUC13, MUC15, MUC16, MUC17, MUC19, MUC2, MUC20, MUC21, MUC3A, MUC4, MUC5B, MUC6, MUC7, MYH1, MYH10, MYH11, MYH13, MYH14, MYH15, MYH2, MYH3, MYH4, MYH6, MYH7, MYH7B, MYH8, MYH9, MYO9B, NECTIN2, NHERF4, NOD1, NOD2, NPHP1, NPHP4, OCLN, PALS1, PARD3, PARD3B, PARD6A, PARD6B, PARD6G, PATJ, PERP, PKN2, PKP1, PKP2, PKP3, PKP4, PLEKHA7, PLXDC1, PMP22, PNN, POPDC1, PPL, PRKCI, PRKCZ, RAB13, RHOA, RPGRIP1L, SHROOM2, SHROOM3, SLC22A4, SLC22A5, SORBS1, STRN, SYMPK, SYNPO, TBCD, TFF1, TFF2, TFF3, TGFBR1, TJAP1, TJP1, TJP2, TJP3, TLR2, TLR3, TLR4, TLR5, TLR9, TRAF4, UBN1, VAPA, WNK3, WNK4

Column: pone.0116117.s009.xlsx-Sheet1-Unnamed_1
Caption: clinical interest in UC. We detected a significant correlation in 318 miRNA-mRNA pairs ( **S5 Table**)  List of all 318 significantly inversely correlated miRNA-mRNA pairs.(XLSX)  Click here for additional data file
Genes (83): ABCB1, BACH2, CALU, CARD11, CAVIN1, CCL2, CCR6, CCR7, CD34, CD5, CDH11, CDH5, CEBPB, CGN, CHP2, CLDN1, CLDN2, CLDN8, CXCL1, CXCL10, CXCL2, CXCL3, CXCL8, CXCL9, CXCR4, CXCR5, DDC, DSG3, EDN3, ERRFI1, FADS1, FADS2, FAP, FCGR2B, FCGR3B, FCRLA, FOS, HLA-DQA1, HLA-DRB1, HOXA2, HOXA3, HOXA5, HOXA7, HOXA9, ICAM1, IKZF1, IKZF3, IL1R1, ITGA4, ITGAL, ITGB2, ITPKA, LRRK2, MCAM, MMP9, MPP7, MUC1, MUC5B, PACS1, PFKFB3, PLAU, PMP22, PRDM1, RASSF5, RPS6KA2, S100A9, SELE, SELPLG, SLAMF1, SLAMF7, SLC22A5, SLC25A20, SLC26A3, SLC26A4, SLC9A2, SOCS1, STAT1, SYT11, TAP2, THY1, TNFRSF9, TNFSF8, TTYH3
